Paper: PMC11422015
Gene lists read by software from the paper's tables and supplementary files (Rummagene). Names were converted to human gene symbols, whatever the organism studied; row order is not kept.

Column: fonc-14-1393686.nxml-Table_2-Gene
Genes (6): TP53, EGFR, KRAS, ALK, CDKN2B, CDKN2A
